Paper: PMC5862295
Gene lists read by software from the paper's tables and supplementary files (Rummagene). Names were converted to human gene symbols, whatever the organism studied; row order is not kept.

Column: bgx056_suppl_supplementary_table_4.xlsx-S4-Unnamed_1
Caption: Click here for additional data file
Genes (22): CLPTM1L, MANEA, STRA6, IPCEF1, SLC38A9, MOAP1, POLDIP3, KCNMB1, EIF2AK1, LNP1, MPZL1, ZNF512, PGM5, CARD8, ELFN2, USP38, N4BP2L1, SPATA31H1, HADH, PEX5L, TMEM220, ALPL

Column: bgx056_suppl_supplementary_table_1.xlsx-S1-Unnamed_1
Caption: Click here for additional data file
Genes (23): TRIM9, RORB, PRIMA1, DPYSL2, PTK2, C1orf141, DNAJC27, SREBF2, CSNK1A1, OSTN, SLC35A5, UTRN, GRIP1, DTNB, CPLX2, SNRNP25, BRCA2, TGFB3, EPHA4, TTLL3, GABRG2, ATG3, SNCA

Column: bgx056_suppl_supplementary_table_2.xlsx-S2-Unnamed_1
Caption: Click here for additional data file
Genes (20): MAN1B1, GRIK3, VEZT, CLEC2D, ATG3, EPHA4, CHERP, TIFA, USP48, SCP2, RPS6KA1, SCAPER, ZNF101, SLC35A5, KDM8, SPART, DYRK1A, CPLX2, PALM2AKAP2, RUNX1

Column: bgx056_suppl_supplementary_table_3.xlsx-S3-Unnamed_1
Caption: Click here for additional data file
Genes (25): CD44, HMOX2, PANK3, EEA1, RNF141, TSHR, SVIL, SLC35A5, LRRK2, C20orf202, GLTP, ZNF91, STOML3, TTLL3, EHD1, GRIP1, SLC1A2, CHPF2, AKT1S1, H2AJ, FGGY, SLC37A1, ATG3, ZMAT4, CMTM7
